Gene lists read by software from the paper's tables and supplementary files (Rummagene). Names were converted to human gene symbols, whatever the organism studied; row order is not kept.

Genes (1447): A4GALT, AACS, AARSD1, ABCC1, ABCE1, ABCF2, ABHD1, ABL2, ABR, ABRAXAS2, ABTB2, ACAN, ACAP2, ACBD3, ACOT7, ACSL4, ACTN4, ACTR2, ACTR3, ACVR1, ACVR1B, ADAMTSL4, ADGRA3, ADGRG2, ADPRS, ADRM1, ADSS2, AEBP2, AFAP1L2, AFF3, AFG2B, AFG3L2, AGFG1, AGGF1, AGPAT2, AGPAT4, AGPAT5, AHCTF1, AIG1, AKAP10, ALCAM, ALDH1L2, ALG9, ALOX12B, AMER2, AMMECR1L, AMOTL1, AMPD2, AMZ2, ANK1, ANKHD1, ANKRD13C, ANKRD49, ANO6, ANP32B, ANXA11, ANXA3, ANXA7, ANXA8, AOC2, AOC3, APAF1, APOBR, APPBP2, APRT, AQP9, AQR, ARF1, ARF5, ARF6, ARHGAP1, ARHGAP17, ARHGAP31, ARHGAP35, ARHGAP44, ARHGEF10L, ARHGEF17, ARHGEF40, ARHGEF5, ARID1A, ARL15, ARL6IP5, ARL8A, ARPC1A, ARPC1B, ARPC2, ARPC5, ARSB, ARSG, ARSJ, ASAH1, ASNS, ASPNAT, ASTN2, ASXL1, ATAD3A, ATF2, ATF5, ATF6, ATG14, ATOSB, ATP10A, ATP11C, ATP13A3, ATP1B1, ATP6AP1, ATP9B, ATXN2L, B3GALNT1, B3GNT2, B3GNT9, B4GALT1, B4GAT1, BACE2, BAG2, BAHCC1, BAIAP2L1, BAK1, BATF3, BAZ1A, BCAN, BCAT1, BCL10, BCL2L1, BCOR, BEAN1, BICD2, BID, BIRC6, BLOC1S2, BLZF1, BMP6, BMPER, BOD1, BPIFC, BPNT2, BRD1, BRD4, BROX, BTD, BZW1, C1QTNF1, C3, C4B, CACNA1A, CACNA1D, CACNG4, CALM2, CALU, CAMK1D, CAMSAP1, CAND1, CAPN1, CAPN15, CAPN2, CARD19, CAV2, CBLL1, CCAR2, CCDC186, CCL5, CCM2, CCN2, CCNE2, CCNYL1, CCT3, CCT4, CCT5, CD14, CD164, CD24, CD47, CD82, CD83, CD9, CD99L2, CDC42BPB, CDC42SE1, CDC42SE2, CDK12, CDK16, CDK5R1, CDK6, CDO1, CDR2, CDSN, CDV3, CEACAM1, CEBPZ, CEP76, CEP85, CEPT1, CFL2, CGNL1, CGREF1, CHADL, CHCHD2, CHCHD4, CHD5, CHD7, CHEK1, CHIC2, CHMP1B, CHMP7, CHPF2, CHST11, CHST2, CHST7, CISH, CKAP4, CLCF1, CLCN5, CLIC4, CLINT1, CLNS1A, CLUH, CMIP, CMTM3, CMTM4, CNBP, CNEP1R1, CNNM2, CNOT12, CNOT6, CNOT6L, CNOT7, COBL, COL15A1, COL28A1, COL4A5, COL4A6, COL5A3, COL6A1, COL6A2, COL6A3, COL8A2, COMT, COPS8, COQ4, COX4I2, COX8A, CP, CPD, CPM, CPSF1, CPSF2, CPSF7, CPT2, CPXM2, CR2, CREB1, CREB3, CREB3L1, CRLF1, CRLS1, CRYAB, CRYBG1, CRYBG3, CSF1, CSF2, CSGALNACT1, CSNK1G3, CSNK2A2, CSPG4, CSTB, CSTF2T, CTBP1, CTIF, CTNNA1, CTSD, CTSL, CTTN, CUBN, CUL3, CXCL1, CXCL14, CXCL2, CXCL3, CXCL5, CYB5R3, CYFIP1, CYP27B1, CYP7B1, CYRIA, DAGLA, DAPP1, DAZAP2, DBI, DCAF1, DCAF10, DCAF12, DCAF13, DCUN1D5, DDOST, DDR2, DDX10, DDX21, DDX47, DDX6, DEGS1, DERL2, DHCR24, DHRS3, DHX15, DHX40, DIO2, DIP2C, DKC1, DLC1, DLD, DLGAP4, DLL1, DLST, DNAH10, DNAJA2, DNAJA3, DNAJB9, DNAJC16, DOK4, DOK5, DPH7, DPY19L1, DSE, DSG2, DST, DTWD1, DUS1L, DUSP22, DYNC1H1, DYNC1LI1, DYNC1LI2, DYRK2, E2F4, EAF1, EDC4, EEA1, EEF1E1, EEIG1, EEIG2, EFHD2, EFNA1, EFNB1, EGFR, EHD2, EHD3, EIF1AD, EIF2AK3, EIF2AK4, EIF2S1, EIF2S2, EIF3A, EIF3C, EIF3D, EIF3G, EIF4A1, EIF4E2, EIF4E3, EIF4EBP1, EIF4G1, EIF4G2, EIF5A, EIF5B, EIF6, ELAVL1, ELF1, ELK3, ELL2, ELOVL7, ELP5, EMB, EMC6, EMILIN1, EML1, EMP1, EMP2, EMP3, ENDOD1, ENPP4, ENTPD4, ENTREP2, EPB41L1, EPN2, EPRS1, ERAP1, ERBB4, ERBIN, ERG, ERG28, ERGIC2, ERICH2, ERN1, ESF1, ETF1, ETV3, EXOC3L4, EXOSC1, EXTL1, EYA3, FADS1, FADS3, FAIM, FAM114A1, FAM120A, FAM133B, FAM180A, FAM20C, FAM219A, FAM91A1, FAS, FAT1, FAT4, FBN1, FBRS, FBXL3, FBXO28, FBXO30, FBXO38, FBXO45, FBXO7, FDFT1, FGF18, FGF2, FGF7, FGFR1, FGFR2, FIP1L1, FKTN, FLII, FLNB, FLRT2, FLYWCH1, FMN1, FMR1, FNDC3B, FNDC5, FOXK1, FOXK2, FOXO1, FOXP4, FOXS1, FRAS1, FRMD4A, FTCD, FTSJ3, FXYD3, FXYD5, FYN, FYTTD1, G3BP1, GAB1, GAB2, GABPB1, GALNT3, GALNT4, GAPVD1, GAR1, GARIN3, GBP6, GCH1, GCLM, GCNT1, GDNF, GEMIN5, GFPT2, GFRA1, GHITM, GIT1, GJA1, GLCE, GLIS1, GNA13, GNA14, GNAI3, GNB4, GNG2, GNG5, GNL3, GNPTAB, GOLGB1, GOLT1B, GON4L, GORASP2, GOSR2, GP1BB, GPALPP1, GPC1, GPC3, GPHA2, GPN2, GPR27, GPR68, GPRC5B, GRAP, GRK2, GRPEL2, GRWD1, GSAP, GSDME, GSE1, GSPT1, GSR, GTF2F2, GTF3C4, GUCD1, GXYLT2, GYS1, HACD2, HAL, HAO1, HAPLN4, HARS1, HAS2, HAX1, HEATR5A, HECTD1, HERPUD2, HFE, HGS, HIPK2, HIPK3, HIVEP2, HIVEP3, HK2, HM13, HMGA2, HMGB1, HNRNPF, HOMER2, HOMEZ, HPRT1, HR, HS2ST1, HS3ST3B1, HSPA13, HSPA9, HSPBAP1, HYCC1, IBTK, ICAM1, ICOSLG, IDO2, IER3IP1, IFITM3, IFNGR2, IGF2BP1, IGFBP2, IGSF3, IGSF9B, IKBKE, IL13RA1, IL15RA, IL1R1, IL1RAP, IL31RA, IL33R, IL36A, IL36R, IL4I1, IL4R, IMP4, INHBA, INO80, INO80D, INTS13, INTS5, IPO5, IQGAP1, IREB2, IRF4, IRX5, ISG20L2, IST1, ITCH, ITGA2, ITGA5, ITGA9, ITGAV, ITGB3, ITM2A, ITPRIPL2, JADE2, JAGN1, JAK2, JDP2, JTB, KALRN, KANK1, KANSL3, KCMF1, KCNK1, KCNK3, KCNK5, KCNQ4, KCTD10, KCTD21, KCTD4, KDELR1, KDELR2, KDM1B, KDM7A, KHK, KIF21A, KIF26B, KIF3B, KIFC3, KLF3, KLF5, KLHDC2, KLHDC3, KLK8, KMT2B, KPNB1, KRT13, KRT36, KTI12, LAMB2, LAMC1, LANCL2, LANCL3, LARGE1, LARP1B, LARP4, LARP4B, LARS1, LAS1L, LATS1, LCAT, LCN2, LDHB, LDLRAD3, LEMD2, LEO1, LGALS3, LGALSL, LHFPL6, LIFR, LIMCH1, LIN7C, LITAF, LLPH, LMAN2, LMO4, LNX1, LONP1, LONRF1, LOX, LOXL4, LPAR1, LPCAT1, LPCAT3, LPGAT1, LPIN2, LPP, LRATD2, LRCH1, LRRC17, LRRC58, LRRC61, LRRC8B, LRRC8C, LRRC8D, LSAMP, LSM11, LTBP4, LTBR, LUM, LURAP1L, LUZP2, LY75, M6PR, MAB21L3, MACROH2A1, MAML1, MAML2, MAMLD1, MAN2A1, MAN2B1, MAP1A, MAP2K3, MAP3K6, MAP7D2, MAPK1IP1L, MAPK6, MARK1, MARK3, MARK4, MAST4, MATN4, MAX, MB21D2, MBD1, MBNL2, MBOAT1, MCAT, MCFD2, MCRS1, MDFIC, MDH2, ME1, MECOM, MECP2, MED13, MED13L, MED19, MEDAG, MELTF, MESD, METAP1, METAP2, MEX3C, MFHAS1, MFN1, MGAT2, MGAT4B, MGAT5, MGLL, MICALL1, MID1IP1, MID2, MIER2, MIF4GD, MINDY1, MINK1, MINPP1, MIOS, MMP10, MMP12, MMP2, MMP28, MMP3, MOGS, MR1, MRAS, MRPL12, MRPL45, MRPS2, MRPS27, MSL2, MSN, MT-ATP8, MT-CO1, MT-CO2, MT-CO3, MT-ND1, MT-ND2, MT-ND4, MT-ND4L, MT-ND5, MT-ND6, MTAP, MTCL2, MTMR6, MTPAP, MTSS2, MTX2, MUSK, MUSTN1, MVD, MXD4, MYADM, MYBBP1A, MYBPH, MYDGF, MYLK2, MYO10, MYO19, MYO1E, MYO1G, MYO9A, N4BP1, NAA20, NACC1, NADK, NARS1, NAV1, NBAS, NCKAP1L, NCLN, NCOA6, NCOR2, NCSTN, NDFIP2, NDRG1, NDRG3, NECTIN3, NEDD4L, NEK1, NEK6, NEURL3, NFATC1, NFE2L1, NFE2L2, NFKBIL1, NFXL1, NGEF, NGF, NHLRC2, NHP2, NIBAN1, NIFK, NIP7, NLRP3, NMD3, NMNAT2, NMT1, NOC2L, NOC3L, NOCT, NOD1, NOD2, NOL9, NOP14, NOP16, NOP2, NOP58, NOP9, NOS1, NOTCH2, NOTUM, NPLOC4, NPTN, NRF1, NRG2, NRP2, NRXN2, NSD2, NSFL1C, NSG1, NSUN2, NT5C1A, NUFIP2, NUMBL, NUP153, NUP160, NUP54, NUP62, NUP88, NUP93, OAF, OGA, OGN, ORAI2, OSBPL11, OSMR, OTOR, PABPC4, PACSIN2, PAFAH1B1, PAFAH1B2, PALM2AKAP2, PAMR1, PANK3, PAPPA, PATL1, PCBP1, PCDH1, PCDHGC4, PCF11, PCK2, PCNX1, PCOLCE2, PCSK6, PDCD6IP, PDE1A, PDE1B, PDE8A, PDGFA, PDGFB, PDIA5, PDLIM4, PENK, PERM1, PES1, PGS1, PHF10, PHF13, PHGDH, PHLDB1, PHRF1, PHTF1, PIAS2, PIEZO1, PIGM, PIGQ, PIK3CD, PIK3R5, PIM2, PIP4P2, PITPNB, PITPNC1, PITPNM1, PITRM1, PKN3, PKP4, PLA2G4A, PLA2G4E, PLAA, PLAGL2, PLAUR, PLCD1, PLEC, PLEKHA1, PLEKHA5, PLEKHA6, PLEKHN1, PLET1, PLIN3, PLOD1, PLOD3, PLPBP, PLPP1, PLPP3, PLSCR1, PLXNA1, PLXND1, PODXL2, POLH, POLR1B, POLR1D, POM121, PON2, POR, POU2AF3, PPAN, PPARD, PPARG, PPM1H, PPM1L, PPP1CC, PPP1R11, PPP1R18, PPP2R5A, PPP3CB, PPP4R2, PPP4R3A, PPRC1, PPTC7, PRDM4, PRDM6, PREB, PREP, PRG4, PRKAR1B, PRKCA, PRMT2, PRMT5, PRR13, PRSS56, PRXL2B, PSAT1, PSEN1, PSMA4, PSMC2, PSMD1, PSMD2, PSMD4, PSMD7, PSME3, PTBP1, PTGES, PTGES3, PTGFRN, PTGR3, PTPMT1, PTPN12, PTPN14, PTPN2, PTPN23, PTTG1IP, PTX3, PUM2, PUM3, PVR, PWP1, PWP2, PXDC1, PXN, PYGB, QKI, QRICH1, QSOX2, QTRT2, RAB10, RAB11FIP1, RAB11FIP4, RAB11FIP5, RAB12, RAB18, RAB20, RAB2A, RAB31, RAB35, RAB3GAP2, RAB5A, RAB8A, RABGEF1, RAC1, RAD21, RAD23B, RAD54L2, RADIL, RALB, RAMP2, RAN, RANBP1, RANBP2, RANGAP1, RAP1GAP2, RAP2B, RAP2C, RAPGEF5, RAPH1, RARS1, RARS2, RASA1, RASAL2, RASSF8, RBBP5, RBBP6, RBBP8, RBFOX1, RBM19, RBM34, RBM8A, RBMS1, RBPMS, RBX1, RCC1, RDH11, RDH13, RDH14, RDX, RETREG2, RETREG3, RGMA, RHBDD1, RHNO1, RHO, RHOF, RHOG, RHOJ, RIBC1, RIC8A, RIPK2, RIPOR1, RLIM, RMND5A, RND1, RNF103, RNF111, RNF144B, RNF182, RNF19A, RNF19B, RNF24, RNF4, RNF7, RNPEPL1, ROBO1, ROCK1, ROCK2, ROR1, RPL10, RPL36AL, RPN1, RPS6KA3, RRAS, RREB1, RRN3, RRP36, RRP7A, RSL1D1, RSPRY1, RTN3, RXRB, S100A10, S100A11, S100A13, S100A6, S1PR1, SAMD11, SAMD4B, SAMD5, SAMHD1, SAP30BP, SASH1, SAV1, SBDS, SCAF8, SCARA5, SCARB2, SCFD2, SCHIP1, SCIN, SCN1B, SCO2, SCUBE3, SDC3, SEC11C, SEC14L1, SEC16A, SEC24D, SELENOI, SEMA3E, SEMA4A, SEMA4B, SEMA7A, SENP6, SERP1, SERPINF1, SERPING1, SESN2, SETD5, SF3A2, SF3B3, SF3B4, SF3B5, SFR1, SFSWAP, SFT2D1, SH2B3, SH2D4A, SH3KBP1, SH3PXD2A, SH3PXD2B, SH3TC2, SHB, SHF, SHISA6, SHMT2, SHOC2, SHQ1, SIAH1, SIPA1L1, SIPA1L2, SLC11A2, SLC16A1, SLC1A1, SLC1A4, SLC1A5, SLC1A7, SLC20A1, SLC20A2, SLC22A23, SLC22A4, SLC25A45, SLC25A46, SLC26A7, SLC28A3, SLC2A10, SLC30A4, SLC30A6, SLC35B4, SLC35F1, SLC35F5, SLC38A1, SLC38A2, SLC38A7, SLC39A13, SLC39A2, SLC39A9, SLC43A3, SLC49A4, SLC4A8, SLC66A2, SLC6A9, SLC71A1, SLC7A1, SLC7A11, SLC7A2, SLC7A7, SLC7A8, SLC9A1, SLCO2A1, SLCO5A1, SLK, SLPI, SLURP1, SMAD1, SMAD3, SMAD4, SMAD5, SMG8, SMIM3, SMNDC1, SMOC1, SMURF1, SMYD5, SNCG, SNRPA1, SNX9, SOAT1, SOAT2, SOD3, SON, SORBS3, SOS2, SPATA2, SPCS2, SPCS3, SPIRE1, SPRED2, SPRYD3, SPRYD4, SPTLC2, SQLE, SRC, SREBF2, SRGAP1, SRGAP3, SRP54, SRPRA, STAT5B, STAT6, STAU1, STBD1, STK10, STN1, STRAP, STX11, STX6, SUCO, SULF1, SUMO1, SUN2, SV2C, SYDE1, SYK, SYNCRIP, SYNE2, SYNGR2, SYNPO2, SYS1, SYT7, TAB2, TACC2, TADA3, TAF4B, TAFA5, TAOK1, TAOK3, TAP2, TAPBP, TASOR2, TATDN2, TAX1BP1, TBC1D10A, TBC1D15, TBL3, TBX15, TBX3, TBX6, TCERG1, TCN2, TCP1, TCP11L2, TEAD4, TENT5A, TEX10, TEX2, TEX26, TEX264, TFB2M, TFG, TGFA, TGFB2, TGFBI, TGFBR2, TGM1, THOC6, TIAM1, TIAM2, TIMM10, TIMM23, TIMP1, TJP2, TLCD3A, TLE3, TLK1, TLN1, TLNRD1, TLR2, TM9SF3, TM9SF4, TMA16, TMBIM1, TMC8, TMED5, TMEFF1, TMEM106C, TMEM115, TMEM123, TMEM131L, TMEM154, TMEM214, TMEM43, TMEM47, TMEM51, TMEM65, TMF1, TMOD3, TMSB10, TNFAIP2, TNFRSF11B, TNFRSF21, TNK2, TNPO3, TNS3, TOMM40, TOMM5, TOMM70, TOR1B, TPBG, TPCN1, TPCN2, TPD52L2, TPM3, TRAF1, TRAF2, TRAPPC4, TRAPPC6B, TRIM27, TRIM35, TRIM47, TRIM56, TRIO, TRMT44, TRPM6, TRPV4, TSHZ1, TSPAN3, TSPAN8, TSPO, TSR1, TTI2, TTYH2, TWNK, TXN, TXNDC5, TXNDC9, TXNL1, TXNRD3, UBA3, UBAP2L, UBE2D3, UBE2F, UBE2G2, UBE2I, UBE2J1, UBE2J2, UBE2N, UBE2V1, UBE2Z, UBE3A, UBE4B, UBIAD1, UBOX5, UBQLN1, UBXN7, UCMA, UGDH, UGT1A10, UGT1A9, UHRF2, UNC80, UPP1, UQCRC1, UQCRFS1, URB1, USO1, USP10, USP24, USP31, USP7, USP8, USPL1, UTP23, UTP4, UTP6, VCP, VDAC3, VEZF1, VIPR1, VLDLR, VPS25, VPS35, VPS36, VPS37A, VPS4B, VPS54, VSIR, WAC, WAPL, WASHC4, WDR1, WDR25, WDR3, WDR43, WDR48, WDR75, WDR77, WDR83OS, WFIKKN2, WIF1, WNT10B, WNT11, WWTR1, XBP1, XPO4, XPOT, XYLT1, YAE1, YARS2, YES1, YPEL2, YPEL3, YTHDC1, YTHDF1, YTHDF2, YWHAG, ZBTB39, ZBTB46, ZBTB7A, ZBTB7C, ZC3H12A, ZC3H12C, ZC3H15, ZC3H18, ZC3H3, ZC3HAV1, ZCCHC12, ZCCHC24, ZDHHC3, ZDHHC5, ZDHHC9, ZEB1, ZFAND3, ZFYVE1, ZHX2, ZKSCAN3, ZNFX1, ZNRF1, ZPR1, ZRSR2, ZSWIM6, ZSWIM8, ZYG11B
Column: supp_075176.120_Supplemental_Tables.xlsx-Supplemental_Table_S9-Up_in_KO_mice_1
Caption: Supplemental Material

Genes (242): ACOX2, ACTB, ACTG1, ADAM9, ADAMTS1, ADAMTSL1, ADIRF, AHNAK, AK5, AKAP12, AKR1B1, AKR1C3, AKR1C4, ALDH7A1, ALPK2, ANGPT1, ANKRD13A, ANKRD29, ANTXR2, ASAP1, ATF3, ATP6V0E2, B2M, BDKRB1, BDNF, BGLAP, BNC2, C1R, C1orf54, CACNB3, CALD1, CAMK2N1, CASP4, CAVIN1, CBR3, CCDC9B, CCND1, CD248, CDH11, CDH2, CFH, CFI, CHI3L1, CITED2, CLDN11, CLMP, CMKLR2, CNKSR3, CNTNAP1, COL14A1, COLEC12, COPRS, CPA4, CPEB1, CRIM1, CTNNAL1, CTSB, CTSK, CTSL, CTXN1, CUL4B, CYP1B1, DOCK11, DOP1B, DPYSL2, DRAM1, DUSP6, EBF3, ECI2, ECM1, EFEMP1, EFNB2, EGR1, EGR2, ESYT1, EVA1A, EXT1, FAR2, FBLN1, FBLN5, FBN2, FEZ1, FHL2, FHOD3, FLNC, FLOT2, FNBP1, FOSB, FOXQ1, FST, G6PD, GAS1, GAS6, GBP1, GLIPR1, GNG11, GNG12, GPNMB, GPR162, GPX1, GPX4, GYPC, HEG1, HEPH, HSD17B11, HSPA8, IFFO1, IFI6, IFIT1, IGFBP4, IGFBP6, IL17D, ISG15, ITGB5, ITGBL1, ITPRIP, JUN, KAT2B, KCNK2, KIAA1217, KITLG, KLF6, KLF9, KRT19, KRTAP1-3, KRTAP1-5, LAMA3, LAMA4, LAMB1, LAMP2, LARP6, LDB2, LDLR, LGALS1, LMNA, LOXL1, LPXN, LRRC20, LRRN3, LXN, LYPD1, MAP1B, MAPKAPK3, MARCKS, MAT2A, MCL1, MDK, MEGF6, MFAP5, MME, MT2A, MXRA8, MYH10, MYH9, MYL9, MYLK, MYOF, NABP1, NBPF10, NBPF20, NETO2, NEXN, NHS, NQO1, NR2F2, NR4A2, NRP1, NTNG1, PCDH18, PDE5A, PDE7B, PEA15, PFN1, PITX1, PLAAT3, PLAT, PLCB1, PLEKHG4, POLR2L, POTEF, PPP2R2B, PRUNE2, PSMB8, PSME1, PYCARD, QPCT, RAB7B, RBPJ, RDH5, RFTN1, RGS4, RRAGC, SCARA3, SDCBP, SELENOP, SEMA5A, SFRP4, SGK1, SHISAL1, SLC1A3, SLC2A6, SLIT2, SMAGP, SMS, SNTB1, SOX11, SPOCD1, SPRY1, SRGN, STAMBPL1, STK17B, STRADB, SUGCT, SVEP1, SYNC, SYT11, TAF9B, TAGLN, TAGLN2, TENM4, TFRC, THBS1, TKT, TMEM119, TMEM200A, TMSB15A, TMSB4X, TNC, TNFRSF19, TOX2, TPM4, TRIOBP, TUBA1A, UBASH3B, UCHL1, VAMP5, VCAM1, VCL, VEGFC, WNT5A, ZFP36, ZYX
Column: supp_075176.120_Supplemental_Tables.xlsx-Supplemental_Table_S9-Down_in_MSC_chond_1
Caption: Supplemental Material

Genes (483): ACBD5, ACTA1, ADGRB2, ADGRG4, ADGRL1, ADGRL2, AEN, AGFG2, AGO1, AHCYL2, AK4, ALDH5A1, ALG11, ANGEL1, ANGEL2, ANKRD52, ANKS1B, AP2M1, AP4E1, APLP2, AQP10, ARHGAP18, ARIH1, ARIH2, ARNT2, ARRB1, ASCC1, ATF7IP, ATL3, ATP2B4, ATXN7L3B, B4GALT4, BACC1, BAG1, BAHD1, BAP1, BCL2L2-PABPN1, BHLHE40, BTBD7, C17orf75, CABP7, CACNA1E, CADM2, CAMK2G, CAMKK1, CAMKV, CAPRIN2, CASC3, CASD1, CBARP, CCDC144A, CCDC74A, CCDC97, CCER1, CCS, CDH8, CDKN2AIP, CELF1, CELF2, CEP170, CERS6, CHD8, CHIC1, CISD3, CLMN, CLOCK, CLTC, CNPY3, COL23A1, COL7A1, COLQ, CPSF6, CREBZF, CRKL, CSE1L, CTBP2, CTDSPL2, CTNNBL1, CTSW, CUL2, CXCR4, CXCR5, CYB561, CYLC1, CYLD, DACH1, DAND5, DAZ4, DBNL, DBP, DCP2, DCTN5, DCUN1D1, DDA1, DDI2, DDX11, DDX19B, DDX27, DDX42, DDX5, DEF6, DENND4C, DEPDC5, DESI1, DLGAP3, DLX5, DNAAF19, DNAJB1, DONSON, DRP2, DUSP2, DYNLL2, DYRK1A, ECE1, EHD4, EIF4EBP2, EIF5A2, ELAVL3, ELK4, ELMO1, ELOVL5, EMC8, EMSY, EPC1, EXOSC7, EYA4, FAM110D, FAM199X, FAM53B, FAM78B, FBXO42, FBXO44, FCGRT, FGF13, FHDC1, FN1, FPGS, FRMPD3, FRS2, FUBP3, FURIN, FZD2, G3BP2, GABRB1, GABRB2, GADD45G, GAN, GATA6, GBA1, GHR, GINS2, GK, GLT8D1, GLYCTK, GREB1L, GRHL2, GRIA1, GRIA4, GRID2, GRIK2, GRIN3A, GRM2, GRM4, GRN, GSK3B, GSTM3, HAP1, HCFC1, HELLS, HGF, HHIP, HIC1, HMG20A, HMGB3, HMGCR, HMGCS1, HNRNPA1, HNRNPA2B1, HNRNPAB, HNRNPDL, HNRNPK, HOOK1, HOXA11, HP1BP3, HS3ST2, HSF2, HSPD1, IKZF3, IL17RD, IL17RE, ILKAP, ILRUN, ING1, IRF2, IRF6, IRGQ, ISCA2, ITGA10, ITSN1, KAT7, KCNC3, KCNC4, KCNJ9, KCNK17, KCTD15, KCTD16, KCTD6, KDM3A, KDM7A, KHDRBS2, KIAA1549, KIAA1549L, KIAA2013, KIF2A, KIF5A, KLF2, LAMC3, LDLRAD4, LFNG, LIF, LIMK2, LMTK2, LONRF3, LPAR2, LRP6, LRRFIP1, LTBP1, MANEA, MAP2K6, MAP3K3, MAPK8, MATR3, MBD6, MBNL3, MEF2C, MEIS2, MGAT1, MGAT3, MIA3, MICOS10-NBL1, MIDEAS, MLLT3, MMRN2, MOBP, MRC2, MRPL48, MRPS23, MSH5, MYO5B, MYPN, MYT1L, NAALADL1, NAGA, NAV3, NCAN, NCOA5, NDST3, NEMP1, NF1, NHLH2, NID1, NME1, NOL4, NOVA1, NPFFR2, NR2C2, NR4A3, NR6A1, NRIP3, NSL1, NUDT18, OSBPL10, OTUD7A, P4HA1, PABPC3, PABPN1, PACSIN1, PAM, PANK2, PAQR4, PAQR7, PAX2, PAX7, PDE3A, PEG10, PELI2, PET100, PGBD5, PHF8, PHLPP2, PI4K2A, PIK3CA, PIK3R1, PKP1, PLEKHA8, PLEKHG3, PLEKHM1, PLEKHM2, PLXNA4, PLXNC1, POGZ, POLR2F, POMGNT1, POMT2, POTEG, POTEM, POU3F3, PPARGC1B, PPFIA2, PRKAB2, PRKCB, PRKD1, PRPF38A, PTCH1, PTCHD1, PTPRM, QTMAN, RAB11B, RAB30, RAD51D, RALGPS2, RASSF1, RBM12, RBM33, RBM45, RC3H1, RCHY1, RELT, RFX7, RFXAP, RIT2, RNF20, RNF40, RSBN1, RSPH9, RTN2, RUFY4, RUSC1, RYBP, SACK1D, SAMD12, SAMD8, SATB1, SATB2, SBK1, SCN1A, SCN3A, SCRG1, SCYL3, SDHC, SDHD, SEC23IP, SELENOI, SEMA3A, SEPHS1, SERAC1, SETD1A, SH3BGRL3, SHANK2, SHANK3, SIN3B, SIPA1L3, SIRPA, SIRT1, SIX5, SLC17A9, SLC23A2, SLC25A29, SLC29A2, SLC30A3, SLC36A4, SLC46A1, SLC7A14, SLC8A1, SLITRK1, SLITRK4, SMUG1, SNAP25, SNCA, SNRNP27, SNX19, SNX21, SNX22, SORT1, SOX12, SPINDOC, SPOUT1, SRCIN1, SRPK1, SRRM1, SSH1, STARD3NL, STIM2, STK35, STXBP4, SUGP1, SUSD6, SVOP, SYNC, SZT2, TACC1, TAF11, TAF1D, TAF4, TARDBP, TENM1, TENM2, THAP1, THPO, TIGD3, TMED7, TMED8, TMEM120B, TMEM127, TMEM178B, TMEM208, TMEM229B, TMEM260, TMEM94, TNIK, TNRC6A, TPK1, TPRG1, TRIM28, TRIM44, TRMO, TRMT10B, TRPS1, TSPO2, TSPYL1, TSPYL5, TSPYL6, TTBK1, TUB, TYRO3, UBALD1, UBE2E2, UBP1, UBR2, UNC5C, UQCR10, USP1, USP15, USP32, USP34, USP36, USP9X, VGLL2, VKORC1L1, VPS37C, VSX2, VTI1B, WASF2, WDFY2, WDR82, WDR91, WEE1, WNT2B, WNT9A, WNT9B, XPNPEP2, YWHAE, YWHAZ, YY1, ZBTB20, ZBTB35, ZC3H6, ZFAT, ZFHX4, ZFP36L2, ZHX3, ZNF207, ZNF292, ZNF423, ZNF445, ZNF618, ZNF638, ZNF646, ZNF704, ZNF706, ZNF839, ZNRF3, ZRANB1
Column: supp_075176.120_Supplemental_Tables.xlsx-Supplemental_Table_S9-Predicted_1
Caption: Supplemental Material

Genes (48): ADA, ADAM17, ANKRD12, ARHGAP12, ATXN7L3, BRPF3, CBL, CCNT1, CISD1, CLEC16A, COL4A1, DIP2B, EDEM1, ELL, ENAH, FAM174B, FBXO21, FBXO33, GARRE1, GXYLT1, KIF1B, MAFG, MARCKSL1, MXI1, NCOA7, PDPK1, PI4KB, PIP4P1, PLEKHA2, PPP2R5E, PTGFR, RAB21, RAB23, RNF34, RNF44, RTL8A, RUBCNL, SHC1, SS18, STK4, TAX1BP3, TCF4, TENT5C, TNFSF12, UNC45A, VEGFA, ZFYVE26, ZMAT3
Column: supp_075176.120_Supplemental_Tables.xlsx-Supplemental_Table_S9-Predicted_and_Down_in_OE_HAC_1
Caption: Supplemental Material

Genes (17): CAP1, CPEB2, CRK, DNM1L, FBXW11, HBP1, HIF1A, JAK1, KANSL1, LHFPL2, MTPN, PIP4K2A, SPRED1, TLE4, TNFAIP1, UBE2L3, VCPIP1
Column: supp_075176.120_Supplemental_Tables.xlsx-Supplemental_Table_S9-Predicted_and_Down_in_OE_HAC_and_Up_in_KO_mice_1
Caption: Supplemental Material

Genes (98): AGRN, AK3, AKAP11, AKNA, ANKIB1, ANKRD28, AP2S1, ARHGAP21, ARHGEF2, ARHGEF7, ARMC1, ARMC5, ARSA, BCL6, BMPR2, BTG1, CDKN1A, CHMP4B, CLTA, CPNE1, CXCL16, CYFIP2, CYP26B1, DDIT4L, DENR, DHX37, DPYSL3, DUSP10, ETS1, ETV6, G0S2, GLIS3, HIVEP1, HK1, IER3, IFI35, IGF2BP2, IRAK2, IRAK3, JAG1, KLHL24, LBP, MICU1, MKRN1, MLLT6, MMP13, MOB1A, NFKB1, NOS2, NUMB, PAK2, PARP12, PDE4B, PDPN, PEX5, PHC2, PLEKHB2, PMP22, PPFIBP1, PSMA6, PTGS2, PTPRE, PUM1, RAB22A, RAB8B, RGS16, RHOU, RIN2, RIOK3, RNASE4, RNF213, SERTAD2, SHROOM4, SLC61A1, SLU7, SMAP2, SMOX, SOD2, ST3GAL1, ST6GAL1, STAT5A, STC2, TGIF1, TMEM100, TMEM63B, TNFRSF1B, TNIP1, TOLLIP, TSPAN5, USP4, WBP1L, WDR12, WDR36, WDR5, WIPI2, XPO5, YBX3, ZZZ3
Column: supp_075176.120_Supplemental_Tables.xlsx-Supplemental_Table_S9-Down_in_OE_HAC_and_Up_in_KO_mice_1
Caption: Supplemental Material

Genes (13): ARHGEF3, CCL2, CD44, EHD1, FBXO32, GLRX, IRX3, LRRC32, NPC1, PTP4A2, RPS6KA2, TMEM158, TXNRD1
Column: supp_075176.120_Supplemental_Tables.xlsx-Supplemental_Table_S9-Down_in_OE_HAC_and_Up_in_KO_mice_and_Down_in_MSC_chond_1
Caption: Supplemental Material

Genes (52): ACTA2, AKR1C2, ALDH3A2, ATP6V1B2, BASP1, CEMIP, CNN2, COMMD7, CXCL12, CXCL8, DUSP1, DUSP5, ERRFI1, FOS, FTH1, FYCO1, GBP2, GEM, GLIPR2, GPD1L, HMOX1, IFI16, IFI44, IL6, INSIG1, KCNJ2, LPIN1, MOCS1, MVP, NDP, NFKBIZ, PHLDA1, PLAAT4, PLEKHF1, PLPP3, PPP1R15A, PRDM1, RASD1, RGL1, RND3, SLC2A3, STING1, STMN3, SVIL, SYTL2, TAP1, TCF12, TEAD2, TNFRSF14, UBE2L6, UGCG, ZFP36L1
Column: supp_075176.120_Supplemental_Tables.xlsx-Supplemental_Table_S9-Down_in_OE_HAC_and_Down_in_MSC_chond_1
Caption: Supplemental Material

Genes (6): DAB2, HSPH1, MTSS1, NFIB, RGMB, TGFBR3
Column: supp_075176.120_Supplemental_Tables.xlsx-Supplemental_Table_S9-Predicted_and_Down_in_MSC_chond_1
Caption: Supplemental Material

Genes (5): CABLES1, MET, NTN4, RCAN1, SOCS5
Column: supp_075176.120_Supplemental_Tables.xlsx-Supplemental_Table_S9-Predicted_and_Up_in_KO_mice_and_Down_in_MSC_chond_1
Caption: Supplemental Material

Genes (86): ADAM10, AKAP13, AMMECR1, ANKFY1, ARHGAP5, ASB6, ATP1B2, ATP2B1, BSN, C1GALT1, CHST14, CIC, COA5, DAAM1, DDN, DNAJB4, DNAJC5, E2F3, ELOVL1, EPC2, EZH1, FAM222B, FGD5, FGF9, FMNL3, GOLPH3L, HNRNPA0, HNRNPUL2, IL6ST, IPO7, IPPK, ITGA6, KCNK10, KDM2A, KIF5B, KPNA3, LARP1, LRIG1, LRRC59, MFAP2, MOB3B, NBL1, NCKAP1, NDST1, NDST2, NPR3, NUCLEOLIN, PABPC1, PCDH10, PEAK1, PIK3CB, PPP1R10, PRKCE, PTPRJ, RAB5B, RAP1B, RBM15B, RERE, REV3L, RFX5, RHOC, RTN4, S1PR2, SEC61A1, SFT2D2, SLC35F6, SLC7A6, SMAP1, SMG1, SSR3, STARD4, SYN1, SYVN1, TEAD1, TLL1, TMEM11, TMEM184B, TRAF6, TTC39C, TTC9, UBTF, UCK2, VPS13D, WDR55, ZC3H4, ZDHHC18
Column: supp_075176.120_Supplemental_Tables.xlsx-Supplemental_Table_S9-Predicted_and_Up_in_KO_mice
Caption: Supplemental Material

Genes (54): ANXA2, B4GALT5, BCAR3, CAPG, CAST, CAV1, CCBE1, CDC42EP3, CS, DCBLD2, DKK3, DOCK10, EBF1, ELOVL6, ENC1, EPAS1, ESM1, FJX1, FMNL2, HMGA1, IGF2BP3, IRS1, ITGA3, ITGB1, KCTD12, LGALS3BP, LIMA1, MAP4K4, MOXD1, MYOF, NINJ1, NT5E, NTM, OLFML3, PDGFRA, PGD, PLAU, PRRX1, PRSS23, RAB32, RRAS2, S100A16, S100A4, SH3BP4, SLC14A1, SPRY2, SQSTM1, TJP1, TM4SF1, TNFAIP8, TPM1, VAT1, ZMIZ1, ZSWIM4
Column: supp_075176.120_Supplemental_Tables.xlsx-Supplemental_Table_S9-Up_in_KO_mice_and_Down_in_MSC_chond_1
Caption: Supplemental Material

Genes (154): ADAR, AGL, ANKRD12, APH1B, ARLN, ARRDC2, ASB8, ATP6V1A, ATP6V1D, BIRC3, BST2, CAMSAP2, CASP1, CBLB, CCL20, CCL8, CDS2, CHKB, CHMP5, CLIP1, COXFA4L3, CYTH1, DDX17, DDX60L, DEPP1, DIP2B, EIF2AK2, ENO2, EPSTI1, EVI2A, FBXO6, FNIP2, FRMD6, GCNT3, GDF15, GID8, GPR19, H1-10, H1-2, H2AC18, H2AC19, H2AC20, H2AC6, H2BC12, H2BC5, HECA, HELZ2, HERC5, HERC6, HFE, HINT3, HLA-A, HLA-C, HLA-E, HLA-F, HLA-G, HMGCS1, HTATIP2, IDS, IFI27, IFI44L, IFIH1, IFIT3, IFITM1, IL18BP, IRF7, IRF9, KCTD9, LAP3, LY6E, MAP2K1, MBP, MFSD1, MFSD12, MLLT11, MT1H, MT1M, MT3, MX1, MYD88, MYL12A, NAP1L5, NCK2, NCOA7, NFIL3, NKIRAS2, NMB, NOL3, NUDT21, OAS1, OAS2, OAS3, OSGIN1, PARP10, PARP14, PARP9, PCNX4, PEX19, PGM2L1, PHF11, PIGC, PIM1, PLCG2, PLEKHA4, PLK2, PPME1, PSMA3, PTBP3, PTGER2, PTGER4, RAB3GAP1, RBCK1, REC8, RGS2, RPIA, RSAD2, SAMD9L, SCG2, SCML1, SDHAF3, SKP1, SLC15A3, SLC15A4, SLC2A1, SLC40A1, SNX11, SOX7, SP100, SPP1, STAT1, STAT2, STC1, STX12, TIPARP, TMEM245, TNFSF13B, TOR1AIP1, TPST2, TRIM21, TRIM22, TRIM25, TRIM38, TRIM69, TULP4, TXNIP, TYMP, UBL3, UNC93B1, VPS26C, WRAP73, WTAP, XAF1, ZDHHC17, ZMAT3
Column: supp_075176.120_Supplemental_Tables.xlsx-Supplemental_Table_S9-Down_in_OE_HAC_2
Caption: Supplemental Material

Paper: PMC7566571 (part 5 of 6)
